Paper: PMC13800805
Source: Rummagene, which extracts columns of genes from supplementary tables. Genes are given as human symbols even where the study used another organism, and not in the table's order.

Column: v1.xml-Table_2-ARS
Genes (11): AARS1 EPRS1 GARS1 IARS1 MARS1 METTL3 RARS1 SARS1 SIRT2 WARS1 YARS1

Column: v1.xml-Table_6-ARS
Genes (11): EPRS1 FARS2 GARS1 IARS1 KARS1 LARS1 MARS2 NARS1 QARS1 SARS1 YARS1

Column: v1.xml-Table_6-InteractingProtein
Genes (7): CELSR2 FBXW7 MCU PARP1 POT1 PTEN SCYL2

Column: v1.xml-Table_7-ARS
Genes (10): AARS1 FARS2 GARS1 HARS1 IARS1 NARS1 SARS1 TARS1 WARS1 YARS1
